Paper: PMC13815385
Source: Rummagene, which extracts columns of genes from supplementary tables. Genes are given as human symbols even where the study used another organism, and not in the table's order.

Column: v1.xml-Table_1-Gene_on_gNBS; mmc3.xlsx-117_only-Gene
Genes (73): AIRE, RYR1, CHRNB1, KDM6A, PGM1, NR3C2, USP9X, CFB, CTCF, NIPBL, F8, CARD11, F5, TAFAZZIN, FGFR3, NAXE, ASS1, CFI, MMACHC, MMUT, FGA, NAGS, INS, PTPN11, KMT2A, NSD1, G6PD, ATP7A, CACNA1C, ALPL, PEX6, APOB, F13A1, SCN5A, ALDH7A1, PHOX2B, NKX2-1, RET, TSC1, CHD7, KCNQ2, MECP2, AMT, PCCB, KCNH2, DSP, SH2D1A, SBDS, G6PC3, SCN2A, G6PC1, BRAF, GGCX, UGT1A1, HRAS, ABCC8, BTK, SLC19A3, KMT2D, CTNNB1, F2, HBB, IL2RG, NOTCH1, PKLR, PSAT1, HSD17B4, DOCK8, PDHA1, WT1, SLC6A8, BCKDHB, KCNQ1

Column: v1.xml-Table_1-HGNC_ID
Genes (70): F5, PSAT1, APOB, TAFAZZIN, KMT2A, KCNH2, PHOX2B, NKX2-1, G6PD, HRAS, BTK, KCNQ1, NOTCH1, PTPN11, CACNA1C, IL21, MMUT, TSC1, KDM6A, CHRNB1, UGT1A1, NSD1, USP9X, CTCF, IGF2BP2, PCCB, INS, MECP2, RET, AMT, PEX16, ASS1, CHD7, PDHA1, REC114, BCKDHA, F2, G6PC1, FGA, SLC6A7, SCN2A, ATP7B, DOCK8, SCN5A, F8, CFB, CTNNB1, PGM3, CARD11, KMT2D, RYR1, SH2D1A, CFI, AIP, NAP1L2, DSP, F13A1, FGFR2, KCNQ2, NR3C2, GFI1B, BRAF, ALPL, SLC6A1, WT1, SBDS, NAXE, HBB, ABCC8, PIK3C2B

Column: mmc2.xlsx-Supplemental_Table_1-Gene
Genes (761): RFXANK, WNK1, CRLF1, ETFA, BCKDK, ETHE1, SH2D1A, C3, GATM, BCL11A, CFI, HNF4A, SI, JAGN1, HAX1, IRF8, SLC35C1, GCDH, VPS45, GH1, NEUROG3, SLX4, XPA, HOGA1, LAT, SLC9A6, CYBA, SETBP1, CPT1A, AICDA, POMC, TF, FCHO1, GLIS3, SLC5A5, PTS, DGAT1, AP3B1, C8A, ACVRL1, HMGCS2, IL21R, ATP7B, STX11, ACADSB, ALG14, STAR, RPS28, BCKDHA, PKLR, CREBBP, AGPAT2, ANKRD11, COLQ, COQ6, MED13, AGRN, IRS4, CYP27B1, RPS24, CCDC40, CLCN7, MTR, LIG1, FLAD1, COL4A4, DHFR, CFTR, SAR1B, FAM111A, GALNS, INS, LHX3, HBA2, CD3D, PNP, PHGDH, ACAD8, GGCX, PPP2R5D, DRC4, RFX5, REST, SYNGAP1, TECRL, ITK, RPS26, ALDH5A1, DRC2, HIVEP2, UBE2T, SCNN1A, KRAS, ABCD4, F10, SLC6A8, PAX8, MCM4, UMPS, IL10RB, RNASEH2A, TSC2, FANCL, HPD, GHRHR, AUTS2, HLCS, MAP2K2, SLC19A1, COQ8B, NCF4, CYP2R1, MCFD2, ALDOB, GLB1, NAGS, PEX19, KAT6A, ELANE, KCNQ1, OTC, ACBD5, HESX1, DUOXA2, ACAT1, SLC18A2, NIPBL, FOXN1, ADAR, TK2, CHRNE, RPS7, SLC25A1, HMGCL, VPS13B, ACADVL, UNC13D, CCNO, EDARADD, PYGM, IL7R, SCN4A, ASL, TTPA, CYP7B1, KLHL3, CHD3, RPL31, HCFC1, SLC25A13, SLC19A2, CYBC1, NPHS1, PAX1, CD40LG, PLPBP, WT1, FGG, KCNH2, HNRNPH2, PACS1, STXBP1, COL1A1, SKIC2, SKIC3, TCF4, NPC2, DOCK8, ZBTB24, PGM3, SLC19A3, ERCC3, DRC1, COQ9, DMD, SMN1, SLC52A2, SCNN1B, SMPD1, DNAJC21, PHKB, ODAD2, PLG, SLC5A7, LEPR, CAD, F11, CFAP300, MYH9, CFB, SGPL1, TPK1, ODAD4, TPO, SLC9A3, CHRND, MBD5, PEX1, SYT2, GYS2, FANCI, THRB, FANCC, AK2, CD27, SLC6A5, KDM6A, TBL1X, CD3G, PEX14, RAG2, MYSM1, SLC26A4, FANCB, C9, SUCLA2, IGSF1, LRP4, TSHR, TTC7A, FECH, ASH1L, ZAP70, GLUD1, TRIO, GP9, MTRR, FOXJ1, CHRNB1, C8B, BRIP1, LEP, DKC1, POLH, EBF3, ALDH4A1, DOCK2, SUCLG1, ACTG1, CASK, DLAT, CSF3R, SLC52A3, AIRE, ADA, VAMP1, GATA1, ASXL3, IL2RA, FBP1, IKBKB, KCNJ1, F7, LDLR, FANCG, CFAP298, KCNQ2, TNFRSF11A, DHCR7, ACTB, MTTP, AVPR2, ACADM, CNOT3, GLRA1, CYP17A1, PEX16, HSD11B2, GCK, MVK, FOXE1, SNAP25, RPL15, RPS29, DYRK1A, MYD88, PSPH, GBA1, PGM1, ALDH7A1, SMARCD2, ERCC4, FOXA2, CAVIN1, BTD, GAA, RAPSN, RPSA, TSHB, QDPR, MMADHC, DNAAF4, UROS, UGT1A1, GP1BB, TRHR, HNRNPU, RSPH1, CLPB, SLC12A3, UBE3A, MCIDAS, TRPM6, CD79A, KMT5B, MC2R, DCLRE1C, ACADS, DUOX2, IL2RG, WAS, NKX2-5, MAGED2, IFNGR1, SPAG1, RPL35A, CARD11, FANCA, CHD2, GLA, DSP, PCBD1, G6PD, LCK, CYP27A1, CASR, IL10, BAAT, GLDC, AVP, PCCA, MCCC2, CACNA1C, GALT, NCF1, SLC2A1, F9, PPOX, TG, LMBRD1, NHEJ1, ABCC6, SLC4A1, DNMT3B, PROP1, CHAMP1, SLC5A6, STXBP2, IL10RA, ORAI1, ATP7A, RPL18, SCN2A, SPINT2, RPL26, CDKL5, KCNA1, RNASEH2B, MOCS1, MPI, CD70, COQ8A, DLD, SLC18A3, RNPC3, PEX26, NPC1, RPL11, ACOX1, ADNP, CCDC39, BCKDHB, NCF2, MAP2K1, ZMYND10, ATP6V0A4, GLRB, MTHFD1, RSPH4A, UNG, COL1A2, SLC26A7, CTNS, SLC5A1, NFU1, CEBPE, IFITM5, PTF1A, SCN5A, PDHA1, ARSB, IFNGR2, RFXAP, PROKR2, LDLRAP1, PEX6, TAT, FAH, STAT1, SLC12A1, PPA2, ETFDH, PSTPIP1, RYR1, TYK2, OAS1, NFKBIA, CXCR4, CTCF, STK4, NKX2-1, CD3E, CUBN, OTOF, PC, APOC2, FOXP3, ITGA2B, RSPH9, CBS, TCF3, MLYCD, FANCF, DBT, CHAT, GPR101, IDS, CYP21A2, COQ2, PDP1, APRT, HSD17B10, NR3C2, AUH, PEX12, PLS3, ODAD3, PDHB, CYP11A1, CD247, PEX5, AGA, MAGT1, ABCD1, ADSL, SLC34A3, SLC6A9, CHD8, SCN3A, RNASEH2C, ELN, GRHPR, CYP11B2, C2, CDCA7, DHPS, IDUA, CAV1, DNAH11, HYDIN, SLC39A4, MCCC1, RAB27A, XPC, CYP11B1, CACNA1D, COQ7, CPS1, C5, AGXT, GATA4, BSND, GAMT, EPCAM, AMACR, TCN2, PHEX, EIF2AK3, DNAAF2, GALC, CD40, IL12B, HELLS, PHOX2B, IVD, OXCT1, SLC3A1, ODAD1, LMF1, SRP54, FGFR3, PCCB, STAT3, MPL, FANCE, DNAI1, AQP2, CTSK, ENPP1, PTPN11, SLC26A3, POU1F1, POMGNT1, NNT, GRIN2B, ACAD9, DDB2, SLC39A7, GCM2, IKBKG, RNF168, RET, CORO1A, GALE, COL4A5, CSDE1, DNAI2, LPL, SLC25A15, MECP2, HBB, F13A1, GOT2, NSD1, FOLR1, HADHA, AP3D1, HRAS, XIAP, SP110, PTPRC, PEX2, NAGLU, SLC25A12, CFD, MAT1A, GPIHBP1, OAT, DNAAF19, FANCD2, CPT2, TPP1, RPL5, WWOX, TAFAZZIN, EFL1, SERAC1, AGL, DDC, AKR1D1, SLC46A1, CBLIF, ARPC1B, NAXE, FGF23, ARG1, PMM2, TP53, TRNT1, TAP1, ADA2, VDR, SGSH, SAMD9, BRAF, STIM1, SCN1A, SLC7A7, RPS19, C6, GCH1, AAAS, IGF1, SCNN1G, CD79B, RSPH3, POLE, TCIRG1, SLC35A2, APOB, IYD, ATP6V1B1, CASQ2, PRF1, ATRX, HBA1, FGA, CTNNB1, PIK3R1, DNAAF3, ADK, HADH, SLC6A1, PRODH, ACTL6B, KMT2A, KIF1A, MRAP, AMT, RB1, RAC2, EHMT1, HSD3B2, ARSA, RPS17, LYST, MCEE, PRDX1, G6PC3, AHDC1, SAMD9L, NR5A1, PLAG1, ALPL, GP1BA, COQ4, LHX4, AHCY, DNAH9, PNPO, PDSS2, FERMT3, MMAB, F8, KCNJ11, COL4A3, CLCNKB, PHKG2, G6PC1, SCN8A, MYH7, PYGL, SLC22A5, HNF1A, APOA5, SLC7A9, ARID1B, SLC25A38, CA2, IL6ST, USP9X, SBDS, FUCA1, CSNK2A1, CHRNA1, ETFB, PEX13, ALAS2, SPINK5, LIG4, HSD17B4, ERCC5, RASGRP1, DEAF1, THRA, F2, GALK1, HK1, F13B, PREPL, SLC37A4, CTPS1, GFPT1, PEX10, MMUT, TBX19, DNAH5, DNAAF1, CA5A, NBN, SLC39A8, SLC16A1, DNAJC19, NOTCH1, KMT2D, RPS10, PCSK9, EDAR, TSC1, ALG2, CFP, HECW2, NEUROD1, CFH, CIITA, CUL3, FGB, ITGB3, LMAN1, GNMT, SLC25A20, AMN, FOXG1, PDSS1, RAI1, TH, CHD7, MED13L, MMAA, FOXP1, ABCC8, DOK7, DNAAF5, DMP1, PHIP, RPE65, MAN2B1, C7, DDX3X, IL12RB1, COL13A1, DPAGT1, DNAAF11, ERCC2, WIPF1, PEX3, RAG1, CTBP1, HIBCH, IGF2, MUSK, SLC30A10, BSCL2, NR0B1, BRCA2, ADAMTS13, HSD3B7, PSAT1, UROD, LIPA, TRIM28, IL2RB, BTK, POR, LRP5, NLRP3, BLNK, KCNT1, GUSB, EDA, JAK3, FAS, MTHFR, GALNT3, CYBB, GHR, CDKN1C, CPOX, ITGB2, IRAK4, PRKDC, RPL27, F5, SNX10, TMEM165, PAH, LIAS, ASS1, IGLL1, HMGA2, HADHB

Column: mmc2.xlsx-Supplemental_Table_1-HGNC_ID
Genes (693): DNAH8, SI, COMT, HSD11B2, ADA, ARSB, SCNN1D, CIITA, CLCN2, PSTPIP1, RPS6, TBX1, HMGCS1, HDAC3, IVD, EBF3, LRP8, THRA, CBS, CSDE1, MROH1, NADK, FAM216B, TG, CDKN1C, TESC, SLC5A7, STXBP1, GHR, CD79B, POMC, HBA2, PEX3, NAGS, PWP2, COQ4, CD247, PROP1, MVK, HERPUD1, LYST, PDHA2, ALAD, FGB, RB1, SLC9A3, MECP2, TSHB, NEXN, GUSB, VDR, ARG1, IL2, PCSK9, ESRP2, SLC5A5, HBB, CASQ2, DNAL4, GCGR, PHKG2, LIPH, HNRNPH3, PRODH, ETFA, TUG1, FAM53C, FANCD2, SLC19A3, FANCA, BTBD3, COL4A3, CYP27A1, TXNL4B, ADAR, VAPA, HELLS, GNMT, GFRA4, STAT1, CYBA, GP1BB, SLC49A3, GLA, CHRNA3, FUCA1, TMEM81, ASXL3, AICDA, MCCC2, RPL14, SCNN1A, ELANE, IL2RG, DYRK1A, GET4, HMMR, NPC2, WFDC5, TCF7L2, SRP54, SLC25A16, RABL3, MITD1, TAFAZZIN, POMGNT1, CCNE2, NOTCH1, RASGRP1, UNG, SBDS, NCAM2, BIN3, TP53, NBN, SULT1C2, FANCB, CHGA, GH1, GOT1, MAN2B1, FANCC, PCBD1, GALE, RYR1, CD3D, NPC1, SLC18A3, SH2D1A, AGPAT2, DHPS, SFXN1, CXCR4, COQ7, FGA, ACADSB, ACAT1, PRKDC, SLC19A2, SGSH, LMAN1, ERCC4, NR3C2, CD3G, AP3B1, PAH, STAT3, DGAT1, DHX15, PEX7, PCCA, SPINT1, SLC22A5, MCCC1, ARID1B, OAT, RPE65, LDLRAP1, COL4A4, TBC1D1, EHMT1, BCL2L11, IKBKG, HPD, TSC1, STAR, ORAI1, CFD, SLC25A15, TTC22, PGM1, FECH, PHGDH, EPCAM, UMPS, SLC6A1, HIBCH, SLC26A1, SOCS1, XIAP, HNRNPM, LEPR, WT1, OGFOD3, DNAJB2, CYBB, SLC6A14, SLC18A2, WAS, MED12, GGCX, TSHR, PCCB, ACTB, PEX11B, GRIN2A, CTCF, SLC5A6, MUSK, ATP7B, SLC3A1, LIG1, PRIMPOL, ITGB3, COQ6, IKBKB, IL7R, ABCC8, COL1A2, IRAK4, AK1, LUZP1, PHKB, FHOD3, PRF1, BRIP1, PHOX2B, LIG4, SULT1C4, TCF4, SLC39A8, MAGED2, CHD7, GALT, ALPL, AVP, KIAA0930, CTNS, PSAT1, ITGA2B, RAPSN, MAT1A, TBR1, CHD8, CNOT3, BCAN, F2RL1, CA14, DDB2, CYP21A2, KCNA1, CTPS1, SOX4, GHRHR, AGA, DBT, BTD, IL6ST, CSNK2A1, CTNNB1, POLH, FAN1, SMG8, RPL11, MCM5, MMADHC, IL10RA, CPOX, IDUA, SLC6A6, ZNF667, CORO1A, LRP5, SNAI2, POLE, DDC, THOC1, POU1F1, SLC9A4, MAPK15, BST2, MTHFD1, CYP39A1, POLE4, SNAP25, NCAM1, BCKDHA, AGXT, DPM2, MTHFR, EIF2AK2, CHRNB2, RPS23, GLRA2, SLC19A1, LEP, LAMB2, CSF3R, GCN1, ACADVL, TDRD3, HSPA1A, PANK4, SCN8A, SLC8A1, RFXANK, G6PC1, PRDX1, ARPC4, KMT2A, MMUT, F10, GCDH, ZNF474, HSD3B2, TP53BP2, BTK, NR5A1, PANK2, C3, ATRX, CASK, SLC25A18, PTPN11, XPA, MPI, OXT, CFTR, PHEX, SLC30A9, CASR, GATA1, SLC12A5, TCF3, TK1, F13A1, ZMYND15, OXSM, PAX8, RPS29, TMEM176A, CD70, TPM3, GLRA1, KDM6A, JAGN1, ZAP70, NEUROG2, COL12A1, CD40, IFNGR1, MYH7, SLC12A3, CDCA7, AUTS2, SCN3A, DUOXA1, ENPP1, FANCE, ITGB2, SCN4A, SLC9A1, DNMT3L, PDP1, ALDH4A1, F9, DLAT, UROS, SLC26A9, SLC9A6, DNAH12, SPAM1, HADH, BCL11A, GALC, FAS, MPL, NIPBL, B4GALNT1, FANCL, ASCL1, ASS1, HLA-DMB, TTPA, TSC2, RANBP6, FOXO3B, ALDH3A1, GCK, CACNA1D, ACTL6A, PHF10, AIP, CD3E, NPHS1, REST, ZC3H10, UROD, PHF2, SCN2A, SETD6, EDA, SMN1, PRKAR1A, PRDX4, KIF5C, TTC24, ANO6, ABCD4, RPL23, TYK2, STIM1, HNF1A, RET, RGN, GBA1, FGFR3, CHRM5, VPS13B, CACNA1C, JAK3, IL10RB, IDS, OTC, CHST1, GLUD1, KLF14, LPL, HBA1, LPCAT2, BACE1, RPS19, SCN1A, GRPEL1, LAG3, C5AR1, CPT2, GFPT1, P3H2, SLC1A1, MTRR, RAB27A, ETFB, NCBP2, FOXG1, PMM2, RPS27, OTOF, WDR97, GAS6, SLC7A8, NEUROD1, CCDC22, ACAD9, RAB7B, UBE3A, NLRP3, DNASE1L2, IGFBP7, DKC1, SEC11C, TPH2, FANCF, IL2RA, NAGLU, IGF2, GP1BA, PTPRC, GATM, GAA, AMT, WDR3, NANS, HINT1, REEP4, GYS1, RPL3, CUL3, DECR1, SPR, FAM168A, SLC2A1, CA2, TOR4A, AJAP1, CARD9, HESX1, MYO18B, CYP27B1, TF, ACTC1, SMARCA4, TMEM43, CPT1A, ACADS, COQ2, LSM4, IGF1, LDLR, MAP2K1, CCDC30, HADHA, NKX2-1, PEX1, F2, CEBPE, ABCD1, FANCI, RPS28, IL12B, ALDOB, CFH, KAT6B, OAS1, CYP11A1, RAG2, COL1A1, APOB, ATP6V1B1, FOXJ1, PUS7, HK1, ARFGAP1, JAKMIP3, SPINT2, NFKBIB, FFAR1, ERCC5, RPL22, ABCB1, PSPH, ACADM, DMD, FGF10, DHCR7, FGG, KRAS, GLDC, HTATIP2, CA5B, ZNF672, APOC4, IRS2, ACVRL1, DOCK8, ARSA, USP9X, BRAF, KMT2D, ALAS1, ELN, FOXI1, HNF4A, GATA4, GALNT8, STXBP2, CRLF1, PEX10, NUDT15, HADHB, TBCC, FOXH1, PEX12, ETFDH, IFNGR2, GAMT, SLC5A1, GP9, CFI, SLC25A37, PGM3, CTSK, KCNQ2, PPARG, HMGA2, CAD, SCNN1B, DMP1, PEX11A, CPS1, SLC12A1, ITK, PKLR, CREBBP, COX20, TPO, RFXAP, UGT1A1, CHRNA1, POR, RPS6KA2, UFSP2, MOBP, SYT3, WNK1, RAB20, CYP1A2, SLC3A2, APRT, ERCC2, DOK7, SRGN, CD79A, PDHA1, CTBP1, KCNH2, CUBN, PLG, PIK3R1, DLD, PC, PEX16, HRAS, KCNQ1, PEX6, AMACR, CANT1, LILRB4, U2AF1L4, CYP11B2, SLC4A1, EDC3, SMPD1, IL2RB, CLCNKB, NSD1, PEX13, F11, SGPL1, ACOX1, FBP1, KCNJ11, AGRN, FOLR1, MTR, SETBP1, PPP2R2B, MTARC2, SCN5A, ALYREF, RCN3, G6PD, GALNS, ERCC3, LCK, SLC16A1, PEX14, PLEKHH3, INS, IL10, RAC2, STK4, TPSAB1, FAH, BRCA2, F8, CD27, KCNT1, MYH9, THRB, SLC25A10, GLB1, MYD88, CYP11B1, LUC7L2, PROKR2, MAP2K2, CERT1, PLS1, MC1R, AGT, FANCG, DSP, PTPRZ2, ANKRD11, ADAMTS13, ADH7, NR0B1, IL12RB1, RAG1, DHFR, DCLRE1C, TH, CDKL5, FOXP1, KCNJ1, NUS1, XPC, FLAD1, ATP5IF1, EXO5, CD40LG, TRIM28, SPCS3, TNFRSF11A, AKR1C4, SESN3, DUOX2, DOCK2, AQP1, SYTL1, QDPR, CAV1

Column: mmc3.xlsx-117_only-HGNC_ID
Genes (69): ABCC8, SH2D1A, PEX16, MECP2, NOTCH1, RYR1, WT1, KCNQ2, PGM3, CHD7, F5, CFI, CTCF, NKX2-1, ALPL, CFB, F2, F8, USP9X, ATP7B, HRAS, CTNNB1, SLC6A7, SBDS, IGF2BP2, SCN2A, GFI1B, APOB, KMT2A, DOCK8, KCNH2, CARD11, UGT1A1, BRAF, FGFR2, MMUT, PSAT1, RET, NR3C2, ASS1, KMT2D, IL21, PCCB, KCNQ1, NAXE, NSD1, TAFAZZIN, DSP, G6PD, NAP1L2, PHOX2B, AIP, PDHA1, KDM6A, CACNA1C, G6PC1, CHRNB1, SLC6A1, PIK3C2B, HBB, BCKDHA, PTPN11, FGA, INS, BTK, F13A1, SCN5A, AMT, TSC1
